Paper: PMC11089003 (part 2 of 10)
Source: Rummagene, which extracts columns of genes from supplementary tables. Genes are given as human symbols even where the study used another organism, and not in the table's order.

Column: 41593_2024_1600_MOESM3_ESM.xlsx-CRM-2-gene
Genes (966): ARHGAP12 HPGDS TEX264 HMGB1 MT-ND1 IFIT2 GABARAPL2 VPS13C CCL3L3 OTUD1 PLSCR1 LDHA DBI IL1A ZFP36 PCM1 NBL1 EMB GADD45B PDCD5 SCO2 PNISR VAMP8 NRARP SSBP2 RACK1 SRRM2 ACER3 U2AF1 BIN2 EIF2A FAM133B LYVE1 PCMTD1 BIN1 CD40 MEF2C IER3 SYK IER5 BCL2A1 SYT6 PTPRE FGD2 SELENOK EID1 MYCBP2 TNFSF15 GRN SDCBP NECTIN2 LCP2 CUTA CD36 MYO1F HERPUD1 TMEM50A HSPA1B SOCS6 CCL4L1 BPTF ABHD12 ARL5A FRMD4A SESN3 ARHGEF40 KLHL5 SLC7A8 CLEC7A RELB RAB5A FKBP5 CD2AP APPL2 TNFAIP3 YPEL3 CNTNAP2 TIMP2 KLF2 TRIB1 YIPF4 HSP90AB1 ST6GAL1 NUP62 REEP3 SON TNFRSF4 REL FNDC3B OTULINL SUCNR1 MSRB2 TANK FAM53C C12orf75 EIF2S1 FCGBP CD74 CD44 ADISSP STOM PLK3 GCH1 LAPTM4A RNASET2 DHRS3 IL4I1 REEP5 CHD7 TBC1D9 RNASE6 POLD4 PTGER4 PPM1G SEC61B UBAC2 VASP CMTM3 PNRC1 MAFB GPR65 TUBA1B MCTP1 PEAK1 DAB2 PKN2 HAMP UNC93B1 CELF2 FCGR3A MCOLN1 DDX3Y MT-ND2 FFAR2 DPP7 SNX10 TM9SF2 TMEM59 RPL13 NIBAN1 IL18R1 ZNF280D PTP4A1 IFNGR2 RERE STX11 MRPL14 GNAS DSE ATF5 TNFAIP2 ACTB TPT1 TMBIM4 LPAR6 HNRNPA1 PIH1D1 IL32 CD81 CKLF SPCS1 SLC3A2 ATP5F1E NFKB2 FCGR1A APBB1IP TPM1 RNF130 RASSF4 PTTG1IP HSPD1 NRIP1 CCL3L1 CLIC4 JUN NOP58 HLA-A MYO1G ZMAT1 EGR3 MTHFS CST3 CSF3R FBRS GPR84 BAZ1A EIF2S2 EFHD2 GCC2 NR4A2 SAMSN1 YBX3 JUND SQSTM1 CSF1R ADGRG1 NME1 ERP29 WLS RTCB NABP1 IER2 PNO1 CD302 NDRG2 LYSMD2 DRAM1 RAN HSPA13 PLAGL2 BRI3BP SELENOS GPR137B SSR4 LRPAP1 RHOA RAPGEF2 KRCC1 SOCS3 CCDC50 TSPAN3 FOS DDIT3 P4HA1 NHLRC3 EHD4 SLC40A1 LPCAT2 TLN2 LRRC8C RGS16 EPB41L2 CD164 PPM1K STAB1 ELK3 MPHOSPH8 KLF6 ARL4A SLC39A10 SRGN ACSM5 BROX COMMD3 FAM107B BCL3 JUNB NAMPT EIF5B TCF7L2 DDIT4 CD300A TRA2B SMARCA2 CEBPA STING1 RPN2 IGSF6 CD48 IL1RN PSMC4 CITED4 NME3 SLC15A2 APLP2 ID2 RCSD1 GCNT2 RAB32 CREB3L2 PLAT G0S2 PPP1R15A GNPTAB NFKBIZ APOE RANBP1 NDUFV2 OLFML3 CCS SPPL2A DST PRDX4 COX7A2 SAMHD1 ADAM28 GOLGB1 UBE2D3 SORL1 NFKB1 PIK3AP1 TTC14 TLN1 PLXDC1 PEA15 TET2 FOXN3 PLD4 OSM GPNMB NDUFC2 RSAD2 DEPTOR GRAMD1A RND3 SERPINF1 CREB3 PRELID1 SERPINB1 CNPY3 TYMP TMX1 NOP16 ITM2B PAG1 DAD1 SLC1A5 LAMP1 VKORC1 SLC4A7 ATRX TCEA1 IDH2 G3BP1 ADA2 MTDH TMT1A ATF4 ATRAID PSTPIP2 RNF213 KLF3 DENND3 SDF2L1 SQLE PCED1B DENND11 PYCARD UQCR10 NR4A1 UBE2J1 MIDN LRG1 PITPNB CFLAR GNB4 LIMD2 P2RY13 SAT1 CXCL10 IL3RA ATP5MC2 C1QC HIVEP3 ATP5IF1 SNX18 IL4R RAB13 TFRC KCTD12 SETD2 TAPBP DPYSL2 SH3BGRL3 HLA-E SKIL ANKRD11 MBNL1 AKAP13 TMEM14C NIFK GRB2 PRMT1 MAD2L2 CHD9 MNDA TNRC6B MT-ND4L RGS10 ARRB2 KPNB1 VOPP1 REEP4 DAPP1 HPS3 HES1 GLIPR1 CYTH4 FLOT1 LAP3 PFN1 MAF SCP2 OSBPL11 ZC3H15 HSPA9 MPEG1 ALCAM REX1BD CD33 BEX4 SHTN1 CSGALNACT1 BLNK MKNK1 SLC31A2 AIG1 ALDH9A1 BTG2 CCL4 CD9 SNX2 MAML1 EBI3 DUSP2 ATP6V0B LRRC4 HDGF LUC7L3 EVI2B RB1 CCPG1 KDELR1 APPL1 IL18 RNPC3 IFRD1 SUSD3 NUCKS1 CD84 BTG3 IFITM3 SOD2 NFKBIE ABCG2 FAM110B CD4 IL6ST TOMM40 GALNT1 PMAIP1 GPR132 SLCO2B1 SIGLEC8 DHRS9 QPRT YME1L1 PEBP1 SEMA4D YPEL2 LACTB PPP1R15B TAF1D ARFGAP3 IL6R PLTP BOD1L1 TBXAS1 CASP4 MIF ABCE1 GALE IL21R HP1BP3 HIF1A DOCK8 CCDC88A COPS6 CD83 VSIR MEF2A KCTD7 ZBTB10 LGMN MLEC IFI16 ADGRE2 ARPC3 SYNGR1 NCKAP1L ANKRD12 PSIP1 CCL8 S100A9 ADGRE1 APOC1 PARP1 GRINA CACNB4 MPZL1 H3-3B TMEM119 MANF KCNJ2 RILPL2 DNAJB1 FKBP2 BAZ2B CALM1 CYBA RIN2 TRIM73 IRF2BP2 ELOC AZIN1 TM6SF1 NXT1 CHCHD10 AP2M1 SH3RF3 ZFHX3 CIMAP1B WDR74 PHF3 CCT2 RGS18 IRAG2 ADRB2 MXD4 ADAP2 CAMK2D EIF5A QKI FERMT3 SAMD9 HERC5 NOP56 SLC8A1 TMEM123 AHR PLEK C3 LIPA ENO1 SNX11 EIF5 ETS2 ADORA3 TMEM109 NFAT5 RPS27L SELPLG OAS1 CD163 RUNX1 OFD1 CD69 SCAF11 C12orf57 PDE4B GABARAPL1 NACA EDN1 MAP1LC3A IL17RA CCL3 CD46 BATF PPA1 CD14 ETV6 CD86 CCT6A TMEM179B TP53INP1 HNRNPC TXNIP LYN HLA-B HSD17B11 TNFSF10 NFE2L2 SQOR KCNE3 CTSC GATAD1 P2RY12 NFKBID LYRM4 GM2A MRC2 CTSH FCER1A ASAH1 ABCC4 TRAF3IP3 GNL3 LILRB1 DUSP1 RNF144B FYB1 HSPA5 IFT74 CRYBB1 SH3KBP1 DNAJA1 IFIT1 ARGLU1 ZNF652 ME2 AOAH POU2F2 S100Z PRPF38B GIMAP4 P3H2 EIF4A1 RBM8A DDX5 TMEM131L PIM3 ZFP36L2 RELT CCT3 HLA-DMB STAT3 ITM2C RPL23 GSTM3 TMEM80 SRC MILR1 TNIP1 NSD1 OLR1 ATP6V0E1 CYBB SIRPA IDH1 CKB TMEM219 RCBTB2 SERPINB6 SNRPF AIF1 SNX5 DYNLL1 MERTK WDR43 HNRNPAB NPC2 ACSL1 IL13RA1 CORO1A MYC YWHAH EVL COMT RNF13 MAP4K4 TRAF3 CCNL1 PIK3R1 GPR34 GTF3C6 ELL2 TAX1BP1 CX3CR1 PMP22 GIMAP1 AXL RPL34 LPIN2 N4BP2L2 MT-ATP6 CD58 CCL2 FPR1 ST3GAL6 RBM3 BRI3 PALD1 LAPTM5 ARHGAP31 ATF7IP IFNGR1 PMEPA1 CEBPB MGST2 TLR4 PSAP PHACTR1 STX4 GSTM2 PPP1R14B MAML2 CPVL CHCHD7 RPL22L1 IKBKE PRRC2C NPC1 HTRA1 A2M SETX PSME2 SRM TMSB10 TAP1 EHD1 PRKCA ARHGEF6 EGR1 FCGR2A HHEX NCK2 IGF1 HSPE1 CAP1 CYSLTR1 MACF1 MORF4L2 SEC61G DUSP6 RPL7 SARAF SRSF2 PTP4A2 DDX17 NRP2 TNF TNFRSF1B FTH1 DNASE2 GPX1 GAL3ST4 IRAK2 TNFAIP6 MFSD2A OCIAD1 CXCL8 ARHGAP21 H2AC18 CHI3L2 SRI MMRN1 FCGRT SNRPB ARL6IP5 IGSF21 LAMTOR4 C1QA TNIP3 RTN3 B4GALT1 SLC25A5 VMP1 PTGS2 ATP8B4 JAG1 CALM2 PTPN2 BID HIVEP1 RGL1 TUT4 RHOB SLC2A3 LMO2 RHBDF2 ELMO1 KIF20B AP1B1 EGR2 RABAC1 ZFAND3 IVNS1ABP RCN1 PPP1R10 SLAMF7 HLA-DRA NUMB PLD3 HSP90AA1 LPAR5 MAML3 RSRP1 SRGAP2 TMEM9B LTC4S NDFIP1 CD68 CLIC1 TOR3A ALOX5AP SSR1 SCAMP2 NINJ1 TPD52 FRMD4B FOLR2 FEZ2 PTPN18 ANKRD44 CTSB SLC1A3 ARPC1B PIM1 LHFPL2 SGK1 CD63 TMEM176A USP53 TRIM38 HMGN3 MRC1 SLC2A6 CCT5 ANKRD22 CCL4L2 PPIF CYFIP1 LEPROT SPP1 OS9 TGFBR1 GPATCH4 EML4 CLSTN1 SLC11A1 LGALS1 YWHAG ZFP36L1 GK JAK3 CXCL1 SERPINA1 SERPINB9 S100A8 NAIP IGSF10 CEMIP2 PLAUR DOCK4 CD99 SNRPG BCAP31 CSF2RB IL1B TECR HSPA1A MT-ND3 MTHFD2 VDAC1 ABCF1 CPED1 DDX21 TNFRSF13C ALAS1 MIS18BP1 RASGEF1B PTPN14 IL6 DIP2A PPT1 KDM6B IRF1 MARCKS ARHGDIA ACY3 JMJD1C IFI30 TYROBP CH25H SPATA6 TLR2 CRIM1 ZRANB2 CUL1 TIAM1 BIRC3 STMN1 CAPZB OSTF1 TMEM176B PLXDC2 ENTPD1 CYLD HSPA8 B4GALT5 CTSD PUM3 NFKBIA GTPBP4 TMEM243 CDKN1A CEBPD CREG1 MCL1 SFMBT2 GATM STX7 BCL6 TREM2 SPECC1 C3AR1 EIF3J CYCS ATM PTPN1 TRIM22 ARHGDIB SMCO4 ICAM1 NKTR SLC7A5 INPP5D EMP3 MGST3 ENPP2 SALL1 RGS2 TIFA LEPROTL1 METTL9 KRTCAP2 HIVEP2 TMBIM6 SLC11A2 RGS1 SMAP2 RESF1 GTF2I TSC22D3 HEXA SPATS2L ELOVL5 UGCG RABGGTB EIF1 ARF4 GIMAP8 PA2G4 CSF2RA PDK4 TMEM107 ACP2 CCR1 FOSB SPINT2 XBP1 PDCD4 LYL1 NCF1 MRPL52 LY86 PTPRC GNG7 TMIGD2 CHST11 LIMK2 DNAJB11 CALHM6 BASP1 NPM1 RNASEK LACC1 RAC1 OAZ1 SNRPD1 SLC16A3 CMTR2 MAP3K8 SH3BGRL GCA NUDT3

Column: 41593_2024_1600_MOESM3_ESM.xlsx-RM-gene
Genes (1456): NFKB1 STAT2 RPS4X RPLP2 C12orf75 SLC9A9 RPL18 TFRC STAG1 COPA CDK12 MIDN WASHC4 SAFB2 GLS SLTM TNFRSF1B SAMSN1 RACK1 CISD3 BRD2 HAVCR2 CD83 RNMT RPL23A ALPK1 CTNND1 SLC12A5 MED13L CSF2RA EMC7 LAMTOR1 FCHSD2 BRI3 HPSE NICOL1 RPS23 MRPL51 MT-CO2 RPL34 HRH2 HIVEP3 DDX21 BAZ1A DDIT4 MBNL1 SELENOS MAFB CSTB VAMP8 PTPRJ HSP90AB1 NOL8 POU2F2 SEC61A1 SMC5 NR4A2 ATP5MG PIM3 MAGT1 NUMB FAAP20 IL1B TOMM7 DDX5 NFIC HMOX1 PNISR ORMDL1 DDX6 NLRP3 ABI2 ARHGAP21 SLC4A7 PCM1 PKN2 RAC1 MT-ND4 SMURF2 DAPP1 GGTA1 SAMD9L XPO1 KMT2C HTRA1 HERPUD1 PDIA3 NAV3 IFIT1 PDPN C9orf72 ATP5IF1 DDT STOM NRP1 C5AR1 PSAP SELENOH LUC7L ZC3H13 SH3BGRL SUB1 SPATA6 STIP1 ZNHIT6 IER5 RELB GPBP1 TOPORS RPL23 ERV3-1 ARMCX3 GCNT2 SUPT4H1 MT-ND5 DENND3 CMTM6 RESF1 RUNX1 FTL HYOU1 MS4A6A NDUFB1 SWAP70 CXCL10 FPR1 TUT7 WDR11 CCL3L1 RSRP1 ERH RBX1 REL PRP4K ROCK1 TOR1AIP2 ARL6IP1 RAB10 GRAMD1A TM9SF2 FCGR3A CCT5 TRAPPC1 SIVA1 TTC3 PFN1 SUCNR1 GABARAPL2 RBBP6 PUM1 CHD7 CCL3L3 TRA2A HMGB1 MAT2A APOL6 REX1BD UXT RPL10A CTSC MX1 RPL32 P4HB C6orf62 LAMTOR4 TMEM50B NAMPT MT-CO3 ENTPD1 APRT TRMT112 KDM5A UQCRB TRIP12 DHX36 BBLN USP15 RRBP1 SOCS3 MT-ND2 FCGR2A HLA-DMA PPP6R2 GPR84 ATP1A1 CFL1 S100A8 HSPA5 CD63 UBA52 ABR TIFA M6PR IFIT3 HLA-DPB1 HMGN3 ARLN BHLHE41 MGAT4A PIM1 IL4I1 RAPGEF2 TRIM27 HCLS1 EIF1 NDUFA3 YIPF4 DSE BLOC1S1 NCKAP1L QKI SAMD8 ZNF721 RPS6 PGLS HM13 LAMP2 KLHL5 GNG5 DEGS1 CTSB CANX ATP5PF VMP1 TPP1 DRAP1 SRSF11 TMEM119 RPN2 SRGN EIF5B PHF14 SLC25A6 EIF5 MYO1F CFLAR TYROBP RPL12 HPS3 ZNF326 PLA2G15 THOC1 VSIG4 TNFSF12 APLP2 RPS3 JKAMP MT-CO1 FMNL1 IL10RA CDC50A TMED7 RGS2 LAT2 SRSF2 NDUFB5 COX7A2L PLAUR UBXN4 CELF1 TNFAIP3 INPP5D ICAM1 CD86 POLR2J3 INTS6 RSAD2 RNF149 PTGER4 BTAF1 SCAMP2 PYURF RBMX BANF1 ATP5MK HLA-C CCNT2 HERC5 RPL31 RPS24 CCNL2 ZNF791 JAK2 GK TMEM14C HPGDS IER3 RPLP1 ZNF207 TMEM14B CTSA RPL41 PELI1 SCARB2 SCPEP1 MLEC IVNS1ABP GNB4 ARHGAP30 CCT6A SSH2 WSB1 SFMBT2 FAM53C DDX60L CUTA TAP1 RPS29 ST8SIA4 HSPH1 TAGAP MFSD1 SERPINA1 LPAR6 EIF3G LCP2 BRK1 FMNL2 TPT1 MPZL1 EIF3H IFRD1 FAU GLUL RPL15 CALM2 BTG1 HSPA9 SMCHD1 ZNF292 TMPO LGALS1 ZNF644 RPL36A RPL36AL DDX3X TAF7 COMMD6 PYCARD EIF4A2 SOD2 ZKSCAN1 ADGRG1 WDR83OS CXCL8 HNRNPH1 ATP5ME ZNF24 RICTOR ATP6AP2 CLK1 ARGLU1 PTPN2 UBB COX4I1 RPS4Y1 NSD3 SAT1 ATXN2 TSC22D3 CYRIB SETX RBPJ IFNGR1 RPS13 NUFIP2 PSTPIP2 ATF6 EWSR1 ABCE1 RPL7A EDF1 ABI1 UQCRH CCL3 PSEN1 CCNI PLA2G7 PFDN5 KIN ATP8B4 ZNF106 CALR HNRNPA1 CCL4L1 CSNK1A1 FOXN3 RBM41 SPECC1 ATP1B3 HSP90AA1 RND3 ZNF91 TCF4 TRIM22 SRRM1 MDM4 ATP5PO PHF3 NRDC KCNJ2 ACSL1 ERP44 MTF2 PRDX5 MORC3 RNASET2 P2RY13 PDE4B TUBB4B TMEM258 RBM6 TRIM44 RPL21 TAF10 KCNQ3 SNRPD2 TAF1D EPC1 LYST RASSF4 SRSF7 ZNF655 ARPC2 GALNT1 HSBP1 RPS2 COXFA4 PIK3AP1 TLR1 RPN1 PDCD6IP SLCO2B1 RPL6 CYLD MTDH RPL19 PRPF40A NDUFA1 MT-ND4L TACC1 ZNF267 IRF8 DDX18 ADRB2 SLC16A3 TMEM33 ATF5 G3BP1 LMO2 PPIB RTRAF ANKRD44 CCL2 CEBPD GNAS ARID1A LAIR1 H2AC18 RSF1 TNFAIP2 LIMK2 TCF25 DHRS7 VASH1 EBI3 PAFAH1B1 BTG2 NUCLEOLIN CLTA CD14 NUP62 RIF1 PILRA CDV3 SYNCRIP DTX3L NDUFS6 SLC1A5 HELZ TMEM176B TM2D2 MATR3 TRIB1 ATF4 LPCAT2 ERICH1 TUBB C3AR1 ITGB2 DUSP23 PDIA4 MGAT1 P2RY6 PLEK GOLGA4 RPS6KA3 RABGGTB FOS RPSA DNPH1 GPR65 PICALM HLA-DRB1 DPYSL2 ZFHX3 MARK3 C1QC PPIG TAOK1 SDF2L1 CLEC7A RBM23 HLA-DQB1 STX7 LACTB PDIA6 SH3BP2 RPL39 CCT3 ELF1 ACTB IGSF6 KIAA0232 TMEM256 KTN1 SURF4 CD9 SCP2 LRRFIP1 ZNF708 BAZ2B SQSTM1 MCF2L2 APBB1IP SRSF6 SOCS6 TMEM107 C1QB NFKBID NRIP1 CD46 RHOB ZNF217 CHST11 TMCO1 SRPRA PIK3R1 RPS27A NDUFS7 RPL38 GPX4 SLC38A2 IL6ST USP34 SRSF10 SLC25A3 ITSN2 GSTM3 DNAJA1 ZNF37A PHB2 NEMF NDUFS5 GON4L NOP53 LGALS3 GNAQ SKP1 COPE CD58 TLR2 COX6A1 DNASE2 SPPL2A HIGD2A DNAJC3 CEBPZ ID2 UTP6 MPC2 TMEM219 ATP5F1D ARFGAP3 PPP1R15A IL17RA CX3CR1 OST4 RPL29 SHTN1 FTH1 AIF1 GIT2 MPHOSPH8 OS9 PPP1R10 PTAFR HNRNPU PEAK1 JMJD1C PSMA7 CHD9 CTSH BST2 HSPA8 SFPQ RPL27A LRG1 APOE IFI44L ANKRD10 PRKCA ROMO1 OLR1 FKBP1A ELMO1 S100A11 PSME2 MT-CYB NKTR PHF20 RPS3A HLA-DPA1 NF1 YJU2B ANKRD12 NABP1 SCAMP4 C3 SIRAL2 AKR1B1 RPS26 RGS1 TGFBR1 PDE3B ETV6 H3-3A IKZF1 EIF2AK2 RANBP2 ATP1B1 GRINA PCSK7 C19orf53 EPB41L2 IRF1 RPL8 DDX24 ZFC3H1 METTL9 ABHD17A LARP4 RPL18A LNPEP SNX18 RPL5 LY6E CALU NDUFA2 XIAP NINJ1 TMEM160 RPS18 HLA-DQA1 LDHA SERINC1 ACIN1 MYDGF XRCC5 TMEM87A SF1 PARP14 CCL4 MESD POLR2J LCOR CSF1R IL1RN CH25H IFI27 HLA-A HSPA1A NDUFB4 KDELR2 LRRC8C ZNG1E DNM1L TLR6 NAGK GPSM3 CD74 SCIN CITED2 RBM26 FOSB TPM3 NOP56 NFATC2IP RGS16 NFAT5 ARHGAP12 COX5B ITGB1 TTC17 SKIL IPCEF1 RWDD1 SDCCAG8 HERC4 APP MBD4 STAT1 SLC1A3 BASP1 EEF1D RPL35 EDN1 TRIR DDIT3 VPS13C ZEB2 MLXIPL ZFP36 ALG2 RPL28 RPL24 PPP4R3A PRMT2 HNRNPA2B1 LMAN1 SLC8A1 TMEM106A U2SURP FMNL3 RAB32 TMX1 STAT3 COX7B TYMP GPR183 FGD4 ALDH2 CCNH DDX46 TMEM230 MYCBP2 FNDC3B IFI6 LDHB XAF1 SYNRG SLC2A3 MAF ZNF638 PNN HNRNPAB SRP14 GNG7 MANF ARHGAP22 TRIM13 ABCA1 BTBD7 TMBIM6 PHIP NFE2L2 TENT2 KLF6 UCP2 RAB6A ADISSP NR4A1 EEF2 HLA-B PHPT1 PPM1K TASL CEPT1 COLGALT1 SPCS3 OLFML3 RPS5 APC RPS12 FGL2 H3-3B BCLAF1 SF3B1 NAIP UQCR10 CALM3 RPL36 KLF2 ELOB HNRNPDL KLF3 HSPD1 TTC14 CYBB YBX1 DDX39B KDM2A RHOA JOSD1 EIF3L NCOA3 SELPLG SSR3 IFNAR1 EPRS1 HINT1 RPS9 UBC RPS7 CEP170 EP300 DYNLRB1 ACTR2 RPL3 ZMAT1 MACF1 CREBRF PUM3 NCK2 IER2 BDP1 TLN2 IREB2 ARHGDIB GSTP1 SRFBP1 TAL1 BTF3 SMG1 IFIT2 CCL8 EGR3 CCL4L2 CLTC BCL7C FKBP8 NSA2 RPL27 CEBPB PAG1 SH3BGRL3 C1orf56 RNASEK NCF1 MS4A7 NDUFB3 RTN4 KANSL1 RPL37A B3GNT5 CDC42SE1 PPA1 SETD2 TRIP11 ATP6V1F SLC25A5 DST COX16 PTMS COX14 KPNA4 NUAK1 PIP5K1A SERP1 MT-ND3 TMEM165 SP110 POLK HP1BP3 RPL17 ATP6V0B ADAM28 SLC2A5 ZBTB38 ADAM10 RGS10 GAB3 TMSB4X NASP MEF2A CAPZB ATF7IP2 SVBP EGR1 SEC11A UGCG TNFRSF1A TSC22D2 TAOK3 UBAC2 JUNB ASH1L AP2S1 BCL2A1 TREM2 PDK4 CHSY1 REEP5 DOCK10 KIDINS220 PTMA C5orf15 BIN1 ARPC1B NME4 GMFG CTTNBP2NL ZNF430 TNRC6B ADPGK CSF3R TPR CYFIP1 ATP2B1 BCL6 RPL10 SHPRH UQCRQ CCNL1 CRYBB1 KMT2A NFKBIA SOAT1 EIF3A TLE4 UBE2D3 CD7 NUCB2 MZT2B PABPN1 BPTF CST3 EVL MAFG PURB PAXBP1 MTHFD2 ABHD3 YTHDC1 NAA38 STK4 CD69 PRRC2C DNAJC7 RAB39A XRN1 SAMHD1 FUS POGZ LIPA SOD1 GUK1 RSRC2 SLC39A10 DNTTIP2 KPNB1 SERPINF1 MAP4K4 PARP9 CLK4 SYPL1 ATP5MF UBE2J1 NPM1 EHD4 RAPH1 MIS18BP1 TUT4 TLR7 RPS10 PPP1R12A SF3B6 SIGLEC10 NDUFB10 CHI3L2 NDUFB11 COX6C EEF1A1 FGD2 RNF13 XRN2 MT-ND1 CAPZA1 TMED5 RPL37 NDUFA11 LUC7L3 NIBAN1 C1GALT1 OSTM1 MCOLN1 GRB2 P2RX7 DMTF1 FKBP2 CCR1 SPRED1 ACY3 SUSD6 EEF1B2 SLC11A2 BOD1L1 SUMO2 EIF3K IFITM3 EPSTI1 NACA LAMTOR2 RPS14 TRA2B ARHGAP26 ACTG1 MEF2C RBM33 AGO3 KIF5B MERTK ATM SPTLC2 TRAM1 CD164 ISCU RPL7 HLA-E MOB1B ADAR SENP6 LAP3 CSNK1D HSPA13 DERL1 BACH1 RNF213 ZNHIT1 ACER3 LILRB4 CNOT4 SLC3A2 TGFBR2 TMA7 DUSP6 IFI30 AAK1 PPP2R2A CTSZ VASP ACSL3 HMGN2 ATP6V1B2 LTC4S S100A9 TUBA1A IFI27L2 MGST3 IL6R SMARCA5 ALKBH7 MAML2 RPS21 USP53 SNRNP70 ATP5MJ IRF9 YME1L1 PARK7 CTSS DUT ZC3H11A DNAJB14 RPS19 IRF7 IFI16 IL1A RDH11 LAPTM4A RPS16 MYL12A RBM25 CHCHD7 IDS HIF1A STMN1 GCC2 PRDM2 RGS12 IKBIP ETFB N4BP2L2 P4HA1 SPRY1 AKAP13 JDP2 COX7C HLA-DMB CDKN1A SSR1 TMED10 MYL6 ARHGAP25 BAZ1B MRC2 FUCA2 TGOLN2 YTHDF2 FBXL5 AKR7A2 ARPC3 ATP5PD GSTM2 CXCR4 CD48 SIRPA IFI44 RNF216 CEP350 MT-ATP6 TLR10 CPM EPB41L3 TSPO GOSR1 SPRY2 LST1 RNASE1 NBEAL1 CHD1 TMEM259 USF2 CBL PIH1D1 CCDC47 AP3B1 RPS25 SLC39A7 GRN ITPR2 SLC33A1 FAM111A ATP5MC2 MYO9B PHACTR1 EPM2AIP1 PLSCR1 PTPRC CAMK2D SPP1 CD68 OTUD1 GGA2 NR3C1 ETS2 THOC2 DNAJB9 SGK1 EML4 SMDT1 PLXDC2 COX6B1 CHD2 PTTG1IP FYB1 RPS15 ITPRIPL2 MICOS10 NFKBIZ ARL6IP4 PNPT1 PITPNB PHC3 CD53 SPEN CNOT2 SON RPS20 BIN2 TFEC ASCC3 TIMP1 SP100 RPS27 MAP3K2 ACTR3 SAMD9 ZNF800 TMF1 ITGAV RPL13 RPL30 RPS15A ZBTB1 TCF12 COX8A TANK ANKRD11 RBMS1 COX5A ATRX LHFPL2 TXNL4A UBL5 DOCK8 CCND1 COPS9 DNAJC2 RPS8 LPP PPP1R15B GGA1 RASSF8 DOCK4 RBM39 GGNBP2 TBL1XR1 MCF2L DNAJC10 P2RX4 ASAH1 WDR74 CD40 SFT2D2 RHOG SEC62 ATOX1 MMP24OS LUZP1 ATG12 ANKLE2 AP2M1 LRPAP1 DNAJB11 KMT2E RPS11 ADAM17 CTSD NDUFS8 ESF1 PBRM1 GAPDH SETD5 NSRP1 CUL1 GOLGB1 SKAP2 RBM47 ZFP36L1 TMSB10 LILRB1 FERMT3 PEBP1 XBP1 VEGFB GADD45B PJA2 NDUFC1 RPL13A ANKRD17 MORF4L2 YPEL3 BLNK SHFL SLC11A1 EIF3E LIMD2 LPAR5 ISG15 MRPS5 VPS28 RPL4 GTF3A KRT10 PLK3 UFC1 CTSL TNF GPATCH8 RPL26 SLC31A2 NFKB2 ZNF148 NDUFB7 SEC31A SELENOW GPATCH2L ADAP2 ACAP2 RPL22 ARID3A ATP13A3 BRD10 MKNK1 SERF2 FSCN1 ANAPC11 RHBDF2 TMEM144 MIA3 BMP2K CACNB4 UBE2G2 MTMR4 SERPINB9 SRGAP2 RSBN1L AFF4 ST6GAL1 SRRM2 ZC3HAV1 PRR14L MZT2A ETNK1 ITGAX ESCO1 FIS1 YWHAG WAC FAM133B CHORDC1 NEDD8 RBM5 RPL14 FRMD4A GABARAPL1 CPEB4 GTF2I TLR4 CYTH4 SORL1 LGMN KATNBL1 GCH1 RPL35A MTSS1 PMAIP1 FUBP1 PCF11 FNBP4 RPLP0 JUND CD84 DERL2 NDUFA13 SNX3 OAZ1 NSD1 NIPBL ARID4B GATAD1 DDX3Y ZRANB2 EIF3F GPRIN3 SMC1A PTPRE ATP2A2 DIAPH2 ADAM9 TNFSF10 CHCHD10 HMGA1 IER5L HLA-DRB5 GYPC DDX17 TMED9 ZFYVE16 EIF4G3 AKAP17A MX2 COPB1 SUMO3 NCK1 NRP2 RERE TNFSF13B IL13RA1 SCAF11 ATP6V0A1 HNRNPA3 PRDX2 MPHOSPH10 FCGR1A SREK1 CREBZF GAL3ST4 ALAS1 ZNRF2 ZFP36L2 RPL9 CD47 ZSWIM6 PABPC1 AGR2 GPX1 TBCA MFSD12 ANKRD13D CKB CELF2 ATP5F1E EIF4B LTBR IWS1 TRIM38 TMX3 RPS28 SLC25A37 LYN FKBP15 ARID4A SF3B5 NCOA7 MCL1 NDUFB2 EIF4A1 RNF144B MBP SRSF5 RTTN MYL12B SEL1L DNAJC4 IGBP1 HSPE1 APPL2 DNAJB1 HLA-DRA PPIA FABP5 CYP20A1 AXL B4GALT1 HSP90B1 CMTR2 DUSP1 NHLRC3 JUN UBXN1 ATP6AP1 RPL11 PRPF38B ARHGAP24 TM9SF3 TAPBP GPNMB TET2 SEC63 MAP2K2 UPF2 HSPA1B MSRB2 ZFAND5

Column: 41593_2024_1600_MOESM3_ESM.xlsx-DAM-gene
Genes (1055): ADCY7 LY96 FAM13A AIF1 PIK3R1 GNAI2 PADI2 UBL3 PRMT2 GAL3ST4 CYBA SYT17 GIMAP1 GAS7 ACER3 MDM4 RNF213 BAZ2B DENND2D C6orf62 WIPF3 SVBP PLIN2 SMAP2 OLFML3 FABP3 MAP4K4 SLC8A1 ATP5MC3 TTC14 GSDME PTPRE PRDX6 PTAFR GSTM2 NENF SOD2 TRIM38 CITED4 NOP10 MRPL41 NKTR HINT1 C12orf75 PLAT NLRP3 ZNF280D BCL2A1 BST2 AP1S2 LYVE1 FEZ2 RPS7 SPNS2 FCGRT FABP5 TIAM1 SPRY1 CPM DNPH1 GLUL SRRM2 P2RY6 PABPN1 VSIR HRH1 RBM5 MS4A7 ID2 UBL5 GPX1 ALDOA ANKRD44 RPL10 IVD H1-0 GNB4 PCLO SRI LYL1 FNBP1L CHI3L2 COMT CMIP ATOX1 MGST3 ATP6V1F MEF2C CCRL2 APBB1IP ELL2 COXFA4 NUCKS1 MTUS1 GK COX5A NAIP CCL3 WASF2 CD180 PELI1 HERC5 TMT1A CD99 GADD45B DNAJB1 SCAMP2 ARHGAP21 EGFL7 DENND4C SGK1 GIMAP4 SLC43A2 ZMYND11 SLC7A8 CYTH4 NME1 FOLR2 NABP1 MSR1 NAGA CYSLTR1 RPL35 TMEM154 SETD2 ACAP2 ATP5MC2 GAK UBE2J1 S100Z NMRK1 ITGAX TXN SEC61G IL18 LUZP1 KCNMA1 ERP29 BRI3 LILRB4 GUK1 MED12L CDKN1A SPNS3 ARHGDIB CSF2RA DIP2A H4C3 HBEGF YWHAZ ARPC5 ITGB2 TYROBP XBP1 CNOT2 C3 RACK1 SLC25A6 RPS2 SPP1 GLIPR1 MIA3 CD46 SP100 MMP2 ST6GAL1 ATF6B SLC29A3 LILRA2 FMNL3 LGMN IFIT2 HHEX RPL28 SAT1 CLIC1 CLK1 ATP5F1E C3AR1 PKN2 CHD1 SLC4A7 C1orf56 UGCG NPL NR4A2 NPC2 ALDH2 PDXK CD302 PPM1K CHIT1 GAS6 CENPC ADRB2 SNX24 THUMPD1 SPIRE1 SKIL ATP6AP1 ATP2C1 MPEG1 SHTN1 FTH1 ALCAM FFAR4 HPSE CTTNBP2 TNFRSF13C ABI3 AP1B1 GPR183 RYR1 SDSL P2RY12 P2RY13 SAMD4A ZFP36L2 KCTD12 CHCHD10 DYNLT1 MPDZ MARCKS RHOG SPEN LDHB KMT2E LAPTM5 NUPR1 MYCBP2 PALD1 ACSL1 YWHAH SFXN3 GTF2I TAL1 APOC2 LYST TMEM119 RBM3 TACC1 MITF SLCO2B1 HCK RPL8 RSBN1L CXCR4 KLF2 HEXB TNFSF10 ASAH1 CHMP4B TRA2B NME3 ELF2 STING1 CALHM6 CCND1 SELENBP1 PLCG2 SUSD6 MSRB2 NCKAP1L STK17A GLMP BRD3 RPS4Y1 TMPO ITGAV DGKZ ZRANB2 FAM107B KLHDC8B CHI3L1 NPM1 QPRT ARHGEF6 CDS2 EDN1 RESF1 CD4 G0S2 RTCB STK4 MRC1 COX6C C1orf54 SCIN NEU1 SPINT2 GIMAP6 AIG1 DAZAP2 GYPC ANXA5 NCOA4 MOB1B MICOS13 DDX5 NAGLU IRF2 C1QA NEK6 SF1 CCS ROMO1 IRF2BP2 SLC15A2 AHCYL1 MPHOSPH8 SH3BP2 TNFRSF21 NSL1 RCSD1 SCARF1 MCRIP2 BROX CD36 TMSB4X TRAF3IP3 ARL6IP5 MERTK JUND B3GNT5 ZEB2 HM13 KCNJ2 ZNF689 MACF1 RPL12 PLEKHF2 NINJ1 UBC TMEM52B ITM2B REEP4 GPR34 PLCB2 SLC31A2 ATP1B1 RPL14 BLNK SUCNR1 GOLIM4 SSBP2 CH25H PPIA ARGLU1 OST4 RAB42 GALE CYBC1 TNFRSF1B KLF6 CAST FXYD5 RHOB UBAC1 PMEPA1 FCER1G SH3BGRL MAML3 IGSF10 RPSA CTSL ARRB2 EIF5A KIF20B CKB LY86 TLE4 SIPA1L2 NDRG2 NAP1L1 CCR1 OCIAD1 PRELID1 LITAF IFT74 PCED1B APOC1 ABCA1 IDI1 NCK2 SETX ELOC GPNMB CXCL10 TMEM144 TNRC18 FCGR3A GPBAR1 IQGAP2 SRGN TXNIP LRRC8C SIGLEC10 MSI2 CEBPB BBLN ADGRG1 HMGB1 CD48 YBX3 FERMT3 NPC1 ARHGAP12 FGD2 CYTH3 RAC1 BIN1 RPL15 CD68 PPP1R10 HELZ IGF1 CD9 FOS USP2 UQCR11 EMB ATP8B4 RASGEF1B AKR1B1 OFD1 NSD1 TLR4 ADA2 PPP1R14B H3-3B PREX1 SESN3 GIMAP7 CXCL16 C1QC S100A1 SOCS6 HIGD2A UQCRB SARAF TRIM73 NRIP1 PRDX1 VPS13C ATF6 TM6SF1 LGALS9 PNRC1 TAF7 HPGDS LEPROT APOE RAP2B SCAF11 CTSA PHIP PICALM RBMX TPP1 LIMS1 VAT1 ATP6V0A1 RHOC S100A9 ADAP2 RGCC MEF2A SLC38A2 COXFA4L3 CNPY3 MMRN1 CCDC88B BTG1 RDH11 PDLIM2 AGR2 RRAGD DENND11 ITM2C H2AC6 NRP1 IFIT1 COX7C RUBCNL TGFBR1 NDUFA1 LGALS3 PJA2 SUSD3 SON SLC1A3 ATP6AP2 TIMP2 ZNRF2 ARID1A PHPT1 EID1 HSPD1 PEBP1 ATG7 ENO1 IRAG2 RTN4 SNX13 GIMAP8 NIBAN1 ALKBH7 USP15 BTG2 RPL36 SELPLG PCDH12 GLDN MPP1 AP2S1 KANK2 GATAD1 PPP1R18 SRSF5 PFN1 APPL1 PNN DOCK8 SF3B1 CSGALNACT1 RTTN COX4I1 PARP14 MTDH FGL2 VIM DNASE2 SDCBP SMCO4 SMS PAQR8 COX7A2 NDUFB2 MGLL BIN2 MCL1 PLEK TNF ACY3 DDOST NT5C SFMBT2 NRDC SYK FOSB CTSB TBXAS1 PLPP1 ITGB1 APLP2 TP53INP1 RBM6 ASAP1 GRINA ZFP36L1 ATP6V1B2 LAIR1 RBM19 CSTB RPS9 PLAUR RHOQ ATP5MK KMT2A CIRBP RGS18 GRN IL10RA TCF4 RICTOR QKI ADK PKM ARID5B TOR1AIP1 MYO1F STK17B AFF3 CD2AP RPS16 YBX1 WLS ATP5MG SMPDL3A TGOLN2 SLC25A3 IER3 NCF4 CPVL AXL SH3BGRL3 CD69 CYSTM1 TM9SF2 PTGS1 SPRED1 PTPN14 CLN8 CALM1 PTPRC RPS8 NFIC RELB ADISSP GNPDA1 PRKCA CAPG LARP7 FTL HSP90AB1 ALAS1 IGSF21 EIF1 CEBPA RPL39 AMDHD2 YTHDC2 CFD RGS10 FPR1 BLVRB TUBA1B ABCG2 TMEM59 DUSP6 SERF2 TLE5 SMURF2 ABCC5 ENG PYCARD USP53 SERPINB6 GIMAP5 SLC11A1 LPIN2 DYNLL1 ATP6V1D DIP2B HAVCR2 CYBB HIF1A HS3ST1 CRYBB1 PTCRA RPS5 RPL7 HNRNPA2B1 FAM20C POGLUT3 DAGLB NAV3 CTSD GLRX IER5L IFNGR1 RAB13 SLC15A3 TLR2 PI4K2A COX7B FUS WDR74 OGFRL1 TLR10 FYB1 CTNND1 CD63 FAM133B LAP3 PLAU ZNF791 CCDC50 EVL SAMD9L C1QB TMEM70 MFSD12 TYMP CTSC SNRPD2 RGS16 RHEB LAMTOR5 MKNK1 MBNL1 SRRM1 SPECC1 LGALS1 PLXDC1 CGAS CAPZB MRC2 FCGR1A P3H2 CD300A PLEKHO1 YIPF4 IDH2 NFKBIA NDUFS5 GALNT1 HSPA1A SALL1 SNX18 SYTL3 GNAS GIMAP2 LPAR5 RERE BPTF MYO1E GNA15 CCDC88A NPW SLC25A5 S100A11 GNG5 RAB3IL1 GOLGB1 IFI44L S100A8 HMOX1 TIPE2 ITGAM NUDT3 INKA1 COX6B1 LIPA PNISR ENC1 HNRNPH1 TNFRSF25 DDX17 COX8A PIH1D1 YPEL2 GSTM3 CHD7 ATRX NASP CASP1 TXNDC17 MAML1 TWSG1 PFDN5 ALOX5AP SAMHD1 DDX24 FMNL2 LPAR6 CITED2 GRK2 VSIG4 SEMA4D ARHGAP22 FLI1 CST3 ITPR2 RCBTB2 SQSTM1 ZYX LST1 IKBKB COX6A1 PSMA7 ELMO1 CSF1R GLA TMIGD2 EMID1 TRIM22 LTC4S CCL2 SERBP1 DELE1 MIS18BP1 RPL38 RSRP1 LAGE3 NISCH SLC40A1 CHD9 FCHSD2 MAF RBM39 IQGAP1 PTTG1IP DAAM1 ARHGEF40 STAB1 RPL5 RGS19 CX3CR1 ATF7IP EIF4A2 AFF1 PEPD SINHCAF SCPEP1 HRH2 FAM50A CD37 PDGFA ACTR2 EPSTI1 BLOC1S2 RPLP0 SRSF7 BCL6 UBAC2 H2AC18 TMEM273 APPL2 VEGFB CACNB4 TBC1D9 RPL37A H3-3A IL6ST ZNF652 GPX4 SIPA1 ZDHHC14 GABARAPL1 AKAP13 OTULINL RNASE6 GAPDH ZSWIM6 SEL1L POLD4 RPL23 PTMS DOCK4 FARP1 NAV2 DHRS7 BCLAF1 RALGAPA2 SERPINB9 MAFB ACAA2 RSRC2 PRPF38B DNAJC10 ZNF207 CARD9 ACTG1 RPL41 GATM N4BP2L2 PDK4 BOD1L1 CCL4L2 SYT6 HSPA1B RB1 TMEM179B F2R POLR2L LYSET ROCK2 DEPTOR HTRA1 OSBPL11 DHRS9 SSR1 COPRS KCNJ5 RPL7A ASH1L FUOM MYL6 SRGAP1 ATM ORMDL1 GPR137B ABRACL LRRC4 TPM1 LPL CD83 EBI3 HLA-DMA RHOH ARHGAP4 EIF2AK2 TNFSF15 TASL TREM2 PHF3 MPZL1 PLA2G7 ZNF217 LDHA FRMD4A IL3RA ZFHX3 TXNRD1 MILR1 VASH1 RASGRP3 PPDPF CD151 JAG1 IGSF6 PTGER4 XRCC5 SRGAP2 LILRA4 PDPN TIGD4 TUT4 LMO4 TBCA ENTPD1 SIRPA ABCC4 DIAPH2 TLN1 PRDM1 JMJD1C PLD4 SH2B3 MLEC CORO1A TLN2 HSD17B11 TET2 TNFRSF1A CD44 PHF20 UCP2 SSR4 CMYA5 OAS1 RPS28 IL16 LTA4H GPBP1 JUN GM2A SAMD9 ZNF644 RPLP2 IER2 NAGK ITGA9 TMEM123 RPN2 RPL31 EIF4A1 ERCC1 FNIP2 PSIP1 SLC9A9 S100A13 RAMP1 INPP5D DDX46 ARRDC3 ATP6V0D1 GSTO1 TMEM50B FOXN3 LRRC25 CD86 CD33 FGF20 CFLAR KLF3 AKIRIN2 PLAAT3 PHF14 ST13 POMP EEF1A1 CD59 RSAD2 NCKAP5 ANXA2 OLR1 DBI RPS12 CMTR2 TBC1D22A IL13RA1 WAS KDM7A ELK3 LUC7L3 ME2 TGFBR2 PHB1 RASAL3 FSCN1 RNASE1 HSPB1 SCARB2 ATP1B3 TLR1 GGA1 TMEM107 PRP4K EPC1 TIMP1 SNCA ZNF148 DISP1 PPA1 FRMD4B IL4I1 XAF1 AOAH TSPAN3 IFI16 CEBPD MDH1 FILIP1L LRRC39 TNFAIP2 FZD2 SENP6 TNRC6B ZNF24 MIF CPED1 CCNL1 TLR6 ETNK1 UBB GALNT10 TECR RIN2 PPIG CD58 HP1BP3 MNDA RPL19 KDM5A SEC61B CTSZ CSF3R PPARG DIPK2A TPI1 MFSD1 HSD17B14 PTPRG

Column: 41593_2024_1600_MOESM3_ESM.xlsx-HLA-gene
Genes (663): ARL5A VAMP8 MKNK1 FKBP2 POGLUT3 MAFB H3-3B PLA2G7 RPS26 EVI2B DOCK4 MEF2A NAV3 NCKAP1L BIN2 RPL21 CCNL1 RPL27 RPL4 LAMP1 PLAAT3 ARHGAP21 GPR65 PTPRE IL18 BOD1L1 CCL8 MAP4K4 BTG2 LGALS9 WDR74 CD99 NUP214 RPL12 EEF2 PRPF38B TLR10 TRA2B P2RY12 EEF1D C3 ABCC4 NINJ1 PSMB9 RPS28 TPM1 MRC1 CPED1 RHOC CD9 RPL13 SPRED1 APRT APPL2 DYNLT1 HLA-C ITM2C CPEB4 ISCU TIAM1 IER5L HCLS1 CITED2 PRKCA SYTL3 PDIA3 TMX1 GP9 CRYBB1 HTRA1 ITPR2 CSTB DENND11 P4HB IGF1 RPS29 LSP1 CD69 CCL2 FOXN3 KCNMA1 PMEPA1 PPT1 RACK1 RPL26 GAPDH TM9SF2 SEL1L HLA-B RPL28 HNRNPA2B1 PTMS DNAJB11 C1QA ADGRG1 RPL38 HACD4 RPL30 NPC2 RPS10 MT-ND2 RPS18 NKTR RPL10A SERPINB6 APOE RPSA RPL36 ZNF207 JAG1 SRSF3 LCP2 TOMM7 EEF1A1 SH2B3 ASAH1 RPL36AL GATM IGSF21 MACF1 HSP90B1 OSTC NPC1 ST8SIA4 P2RY13 RPS15A UBA52 LYZ RGS12 SLCO2B1 EMP3 GLUL PPM1K HCST KCTD12 APBB1IP PNISR RUNX1 DNAJA1 LILRB1 CTTNBP2 NBL1 UQCRB PLAT PIK3R1 RPL18A RYR1 APLP2 M6PR SERPINB9 CXCR4 RAB3IL1 FCGRT COX4I1 RNF213 RPL14 RPL18 RPL27A RPL39 RPS24 HPSE CHD9 PIM1 USP15 RPS7 LYPLA1 HNRNPDL SDF2L1 MCF2L2 ARHGAP12 CYBB TMIGD2 PRP4K CCL3 ITM2B CSGALNACT1 PAG1 SUCNR1 APOC2 CAPZB LMO4 ZNF280D GCNT2 CALM1 FGD2 GPR183 RBM19 JMJD1C PLXDC2 SH3BGRL3 DNAJC10 HLA-DMA RPLP2 NUDT3 RPL37 RTTN DAB2 RBM25 RGS16 HPGDS EPB41L2 ZFYVE16 TM9SF3 VSIG4 GMFG GAL3ST4 HLA-DMB NIBAN1 USP53 GYPC CD74 RPL17 HIGD2A SIPA1L2 RPL15 CH25H B3GNT5 EIF3F RAC1 STAB1 GPX4 ACTG1 GADD45B SORL1 RPS15 TECR FGL2 TNFSF10 LGALS1 S100B DDX21 BAZ2B MAF FCGBP NOP53 SPNS3 SFPQ RPL8 VIM RNASE1 HLA-E FXYD5 RPL7 SGK1 UBAC2 CCR1 EIF3H CTTNBP2NL C1orf54 FAM133B LTC4S TUBB AKAP13 TBXAS1 KLF3 SPRY1 PDK4 TACC1 ERP29 RPS20 CTNND1 CCL4L2 HSPA8 CANX RPL29 WIPF3 TMSB10 EML4 SRSF7 SCPEP1 CTSH RPL13A SYT6 SRGAP1 SEMA4D LIPA TNFRSF21 RPS27 CREM ATM A2M RPL19 MAML2 HM13 SRSF2 ANKRD11 RPL23 SDCBP FCGR3A HSP90AA1 RPN2 TMEM154 CD300A CCDC88A ATP5F1E SH3BGRL TKT ACTB MBD4 SINHCAF CAST B2M NAIP BLOC1S1 GPR155 SMYD3 DIAPH2 CD53 PNN COMMD6 DGKZ SCIN CTSB CELF1 UBE2N LPCAT2 SLC25A6 HSPA5 COX7C GOLGA4 LITAF PDIA6 ATF6 LYST CEBPA RPS6 FTH1 CALU KANK2 SEC11A FAM89A SSR1 MLEC RPS23 LMAN1 ID2 TLE4 S100A4 RB1 HAMP GAPT RPL31 HCK IPCEF1 SCAMP2 TPT1 SELENOS BTG1 UQCRH RSRC2 EIF3G SLC7A8 AFF3 FUS MERTK CPM HLA-A EIF4G3 PSMB8 RERE XBP1 CHCHD10 PDIA4 GSDME RRBP1 AFF1 FOLR2 SSBP2 CHD7 RPL7A CYSLTR1 TMEM176A CSF3R TMEM273 SLC8A1 TMBIM6 FOS SLC11A1 FAU KCNQ3 CHST11 LAP3 HLA-DPB1 WASF2 RPS4Y1 HLA-DPA1 DAAM1 MDM4 EGFL7 FSCN1 GLDN HNRNPA3 SEC62 RGS1 RIN2 FCHSD2 MEF2C WLS RPL36A SAMSN1 FPR1 NSA2 SPCS2 GPRIN3 NMRK1 DDX17 EIF3E CYTH4 HLA-DOA CCND1 NRDC LRRC4 BASP1 ATP2C1 SOCS6 PMP22 IER3 C3AR1 RPS5 APOC1 TESC MCOLN1 MS4A6A TLR4 CAPG AP1B1 ZYX FCGR1A RPLP1 SF3B1 SAT1 RPS16 HLA-F DIP2B NRIP1 DNAJC3 MYCBP2 NAGK RNF149 TLR1 RPLP0 EZR SP100 CLEC7A DDX5 MBNL1 TAL1 IL6R S100A13 CYTL1 SIGLEC10 PLD3 SSR4 IL7R CKB PPIB CFD RPL37A PADI2 RPS14 C5AR1 RPL32 RPS9 RPS12 BBLN EEF1B2 SELENOP EIF3K TSPAN7 IKZF1 FRMD4B ARHGAP20 RPS4X QKI RPL22 SLC9A9 IFT74 RPS3 CALR STING1 DPP7 IL1B GPR34 TSPO IDI1 RPS11 SALL1 SLC16A3 CCNI BTF3 FCER1G MPDZ SLC4A7 CD63 PLTP JUND FABP5 TLR6 TMEM176B SKIL RPL41 HLA-DQA2 NRP1 OS9 CST3 MTDH AGR2 OTUD1 CIITA GSTM3 HLA-DRB5 DBI LUC7L3 RPL35 SEC11C PTPRJ VDAC1 MAFG WSB1 ZSWIM6 MANF MPEG1 IFI16 RPS21 RPS27L MS4A4A MGST2 RAMP1 DHRS7 CSF1R RPL6 NCKAP5 RPL35A LAPTM5 LGMN RPS13 SLC3A2 LYVE1 ANOS1 IL6ST RPS8 DPYSL2 PLXDC1 KDELR2 ARL6IP5 IER2 ANKRD44 SERPINA1 PJA2 MYDGF SON ADRB2 IL3RA SPECC1 TNFRSF1A HLA-DRA HLA-DQB1 GAS6 LPIN2 OLFML3 RPS25 RPL24 IFI27 VSIR CX3CR1 PHF20 CALM2 IFNGR1 CSNK1A1 SRRM2 RPL3 APMAP PFDN5 ALKBH7 G0S2 RHOB PTPN14 PILRA FKBP1A GRB2 LPAR6 TMEM156 ALCAM ATRX S100A11 RUBCNL CD84 OTULINL CREG1 CKLF C12orf75 VASH1 HLA-DRB1 CD37 RPL10 EMID1 RPL5 CSF2RA BIN1 EIF5 GOLGB1 MS4A7 RPS3A ARID3A HSPA1A KHDRBS3 FRMD4A PPA1 SLC31A2 ASH1L SETX GPSM3 ARHGAP24 ATP6V0B RPL34 ALOX5AP MTSS1 AOAH NPM1 OLR1 ZEB2 TGOLN2 P3H2 HSPA1B RPL9 TMEM119 SPCS3 SPATA6 NAP1L1 ADAM28 RPL11 ENTPD1 NACA ADAP2 SFMBT2 PLD4 RBMX RBM39 RPS27A ATP5MC2 ABCG2 MMRN1 CEBPB ITGAX DOCK8 MSN MTUS1 RPS19 TXNIP BCAP31 ATP8B4 GNG7 RBM6 RPL23A RPS2 TNFSF13B ME2 SPP1 SCAF11 FCGR2A ACTR2 PAQR8 HLA-DQA1
